Paper: PMC12747170
Source: Rummagene, which extracts columns of genes from supplementary tables. Genes are given as human symbols even where the study used another organism, and not in the table's order.

Column: ppat.1013790.s016.pdf-0-Genes
Genes (5): CLTB, EGFR, SH3GL1, SH3GL2, SH3GL3
